Paper: PMC13664585
Gene lists read by software from the paper's tables and supplementary files (Rummagene). Names were converted to human gene symbols, whatever the organism studied; row order is not kept.

Column: v1.xml-Table_1-Biomarker
Genes (6): AKR1B10, BAP1, GPNMB, L1CAM, TRIM63, VSTM2A
